Paper: PMC9530648
Source: Rummagene, which extracts columns of genes from supplementary tables. Genes are given as human symbols even where the study used another organism, and not in the table's order.

Column: mcr-20-1029_supplementary_table_s2_suppst2.xlsx-Sheet1-Unnamed_0
Caption: Click here for additional data file
Genes (243): ATF3, STAT6, TRAM1, LAPTM4A, SFXN3, CEP192, TTC7A, PSMB9, WWTR1, PARP14, MYD88, TRIM22, TLCD4, MITF, C12orf75, EPB41L2, CALD1, LEPROT, NTN4, UEVLD, GAB2, CNOT12, IFITM2, IL6ST, CCN1, TAP1, DNAJC10, OAS2, GPR176, TAPBP, TNS3, AKR1A1, GADD45B, GPX8, VGLL3, DTX3L, EFNA1, C3, MCFD2, PLOD2, BLZF1, SREBF2, SLC10A3, ITGAV, PTGS2, CTSS, BST2, GLS, USP43, GALNT6, ARPC5, ADAMTS5, APOL6, MVP, BACH1, TRIOBP, SORT1, PSME2, SH3D19, CSGALNACT2, IFI44L, CALU, JOSD1, PSMB8, FOXN2, IFI6, PSMB10, LPP, DHRS2, CDC42BPA, SLC25A24, CREB5, PCSK6, EPSTI1, DYSF, SAA1, UFM1, PHF11, EIF2AK2, ITM2B, PTPRM, FOXN3, ANXA8, TUBD1, MET, INHBB, TUBA4A, MGLL, REEP3, IRF7, MSMO1, TNFAIP1, BIRC3, OAS1, NIBAN1, SLC12A4, GSDMD, ADAMTS1, HIVEP1, CCDC80, LGALS3BP, PTTG1IP, PI4K2B, SERPINB1, DSG2, TMEM178B, SEC22B, IFI35, DSC3, MICB, NFKB1, CLDN1, ADAM12, FGD6, B2M, NCOA4, ERAP1, NCSTN, LAMB3, STOM, ANXA8L1, F2RL1, FSTL3, DNAJB9, PLAU, RB1, TAP2, FN1, TAGLN2, IFI16, HMGCS1, KCNAB2, TGFB2, GBP3, POLH, MAL2, PIEZO1, MX2, IL1A, PLSCR1, LAMB2, MIER1, FSTL1, BRIP1, RAP1A, RIGI, NMI, ARF4, DUSP8, SECTM1, NFKBIA, PAM, MYL6, GFPT1, IFITM3, NDFIP2, IRF1, SEC24D, PDZD2, ARMCX3, PSME1, PARP10, GPRC5B, LCP1, IQGAP3, MAML2, RUSC2, GALNT1, LAMC1, BTN3A1, CISD2, GAS6, BICC1, TACSTD2, FOSL2, ADRB2, ERAP2, ABHD5, ALS2CL, GBP1, TRIP10, MYO5C, GRAMD2B, SERPINH1, INSIG1, LRRC20, CD40, SLC39A8, TOR1AIP1, OPTN, HERPUD1, STS, ADM, ADAMTS3, PDE4DIP, BTN3A3, APP, JPH2, MAPK8, ARHGEF18, TPM4, MOXD1, BTN3A2, MX1, APH1A, MOB1A, SPCS2, APOL3, SDC4, EIF2AK3, TPP1, ZC3H12A, ENC1, SUCO, TBC1D2B, TRIM56, CDC42EP3, HSPG2, ZBED1, SAT1, CD74, UBE2L6, CYTH1, C12orf57, FBN1, DRAM1, STARD4, ABRACL, SERTAD4, TNFRSF11B, NECTIN2, KCNK1, LACTB, GNE, PARD6B, ECM1, SOD2, PHLDB2, KCTD12, PPP1R15A, PAWR, ACSL4, SLC1A4

Column: mcr-20-1029_supplementary_table_s2_suppst2.xlsx-Sheet1-Unnamed_1
Caption: Click here for additional data file
Genes (92): MDK, WIPI2, MRPL44, CDC25B, RGS4, STEAP1, TYRO3, SOX12, NCOA6, FOXQ1, TRAF4, NAA50, SOCS5, ITGA6, SELENOW, NUDT16, LYPD3, NPAS2, NFIC, DKK1, SCD5, DNAJC13, GATA3, CDK12, FOXD1, MAGEA3, ABITRAM, ERCC1, BRD3OS, ETV5, FXR1, USP22, MSRB1, PYGB, TAF4, FAM234A, MSI2, SMARCA1, NGRN, ID2, IFT22, ELK3, MAVS, SOD1, ALG3, RHBDD2, GTF3C5, C8orf82, EHD3, PPL, FAM222A, ZMYM3, FBXO36, GPRC5C, MRPS18B, NR2F1, MRPL18, SLC9A7, NPRL3, RNF187, SRC, GTF3C1, MRPL37, STEAP2, METAP1D, ADGRA3, PHLDA1, LDLRAD3, ID1, RCAN3, PRMT5, SNN, TECPR2, SEZ6L2, USP13, DCTN4, ID3, NMRAL1, AKT1S1, LPAR3, KIF7, TSC2, PXN, BTBD2, PFKM, EEF2K, ENDOG, BAG3, YBX1, MALL, PSMF1, HCFC1

Column: mcr-20-1029_supplementary_table_s3_suppst3.xlsx-Sheet1-Unnamed_4
Caption: Click here for additional data file
Genes (46): MYC, JUN, GZMB, BAX, PRF1, BIRC2, DFFB, BIRC3, TRADD, RELA, NFKB1, APAF1, CYCS, BCL2, BCL2L1, CASP3, CASP2, BNIP3L, CASP4, XIAP, LTA, NFKBIA, BCL2L11, CASP9, CASP6, FASLG, BIRC5, IRF1, NFKBIB, TP53, TNFRSF1A, IRF3, TNF, CASP8, FAS, MAP3K1, MAPK10, CASP1, BID, IRF7, FADD, DFFA, BAD, IKBKB, CASP7, MAP2K4

Column: mcr-20-1029_supplementary_table_s3_suppst3.xlsx-Sheet1-Unnamed_6
Caption: Click here for additional data file
Genes (31): S100A9, NKX2-2, RAB34, CCND1, TCEA2, FOXM1, FOXA2, FOXF1, PTCH1, SPP1, FYN, JUP, JAG2, GLI3, TOM1, MYCN, PTCH2, GLI1, IL1R2, BCL2, S100A7, TSC22D1, HHIP, NKX2-8, CCND2, CFLAR, FST, MYLK, FOXL1, IGFBP6, CTSL

Column: mcr-20-1029_supplementary_table_s3_suppst3.xlsx-Sheet1-Unnamed_7
Caption: Click here for additional data file
Genes (28): ABCC4, PMEPA1, FKBP5, GUCY1A1, PLAU, IGF1, APP, LCP1, PLPP1, ELL2, TMPRSS2, PRKACB, PTPN1, KLK3, AR, FGF8, UGT2B15, NTS, LRIG1, KLK2, CDKN1A, DHCR24, EAF2, CREB3L4, TACC2, NDRG1, SGK1, NKX3-1

Column: mcr-20-1029_supplementary_table_s3_suppst3.xlsx-Sheet1-Unnamed_8
Caption: Click here for additional data file
Genes (29): NFKBIE, ICAM1, TNIP1, CXCL3, CXCL1, CCL3, BIRC3, BCL2L1, CCL2, CCL22, PTGS2, IRF1, VCAM1, TNFAIP2, CCL20, CX3CL1, NFKBIA, CCL4, IL1B, TNF, CXCL8, TRAF1, CCL5, STAT5A, MMP9, NFKB2, SELE, CXCL2, IL6

Column: mcr-20-1029_supplementary_table_s3_suppst3.xlsx-Sheet1-Unnamed_9
Caption: Click here for additional data file
Genes (96): HMOX1, GABARAPL1, IL1B, REST, SERTAD1, FGF2, ATOH8, IFIT1, HIVEP1, PLEKHO1, TMEM51, GATA2, GCNT1, TNFRSF11B, LMCD1, PPP4R4, SAMD11, GNB4, NFATC1, DLX1, WEE1, TCF21, TSKU, IGFBP3, PRDM1, EDN1, GRK5, NOG, ZNF503, VCAM1, KLF4, ROR1, DUSP6, SLIT2, FIBIN, SMAD6, RASD1, DKK1, CXXC5, IER5L, ID3, PDGFA, RASD2, RGS4, SOX4, HSPB8, OLR1, ARL4A, CCL2, KLF10, CCL8, CHST3, ZMIZ1, ADAM19, ACTC1, GDF15, PTX3, AQP11, DUSP5, BARD1, GADD45B, TBX3, FZD4, ID2, BCOR, ARHGEF3, CAVIN2, ID1, NGF, NUAK2, KCNJ2, SMAD7, HES1, DIXDC1, DUSP1, PPP1R3C, FOSB, HEY1, CCNE2, BAMBI, SNCA, TPM1, CYP1B1, IGFBP5, GUCY1A1, STK38L, CH25H, MEX3B, CDH2, APCDD1L, IRF2BP2, IER5, DIRAS3, CDC25A, SNAI2, GAS1

Column: mcr-20-1029_supplementary_table_s3_suppst3.xlsx-Sheet1-Unnamed_11
Caption: Click here for additional data file
Genes (84): AKT2, MAPK14, GRB10, RAF1, CD14, GJA1, HSPB1, PRKCB, BAD, PRKCZ, AKT1, FOXO1, PIK3CA, AKT3, RPS6KA1, SOS1, APC, CASP9, CHUK, IRAK1, MAPK1, ADAR, IGF1R, FASLG, ITGB1, PAK1, EIF4EBP1, FOXO3, CDKN1B, NFKB1, PTPN11, PTK2, PRKCA, MYD88, EIF4B, ILK, MAPK8, TOLLIP, CTNNB1, JUN, MTCP1, IRS1, MAPK3, PTEN, PIK3R2, TLR4, GSK3B, SHC1, CCND1, RAC1, FOS, EIF4E, SRF, CSNK2A1, MTOR, TSC2, FKBP1A, GRB2, WASL, TIRAP, TCL1A, BTK, RPS6KB1, RBL2, TSC1, RASA1, HRAS, PDPK1, CDC42, PIK3CG, YWHAH, IGF1, PDGFRA, PDK2, MAP2K1, PIK3R1, RHOA, EIF2AK2, EIF4G1, PABPC1, ELK1, NFKBIA, PDK1, RHEB

Column: mcr-20-1029_supplementary_table_s3_suppst3.xlsx-Sheet1-Unnamed_12
Caption: Click here for additional data file
Genes (82): CDK4, MAPK12, EGR1, MAPKAPK2, FOS, CDKN2B, RB1, MAPK1, MAP2K3, RAC1, DLK1, PRDX6, MAPK10, JUN, CCNA1, CCNB1, CDKN2D, MAPK3, RAF1, MAP3K3, KSR1, CDKN2C, E2F1, MAX, MAP2K5, MKNK1, MAPK11, BRAF, ETS2, ETS1, HSPB1, COL1A1, HSPA5, CCNB2, MAP2K2, MAPK7, CCND1, MEF2C, MYC, MST1, MAPK14, CDKN1C, MAPKAPK3, MAPK6, MAPK13, PAK1, NRAS, ELK1, MAP3K1, CREB1, CCND2, MAP2K4, CDK2, CCND3, MAP2K7, CDKN2A, MOS, EGFR, MAP2K6, CREBBP, CCNA2, CHUK, KRAS, CDKN1B, TP53, NFATC4, MAP3K2, MAPK9, SFN, ARAF, CCNE1, ATF2, LAMTOR3, MAP3K4, HRAS, CDC42, MAP4K1, GRB2, MAP2K1, CDKN1A, SMAD4, MAPK8IP2

Column: mcr-20-1029_supplementary_table_s3_suppst3.xlsx-Sheet1-Unnamed_13
Caption: Click here for additional data file
Genes (84): TCF7L2, FGF4, CCND2, PITX2, FGF7, DPP10, TBXT, LRP1, SFRP2, IGF2, FOSL1, PTGS2, AXIN2, BGLAP, BIRC5, TGFB3, CDH1, NTRK2, PPARD, CCND1, MMP7, IGF1, BTRC, AHR, FGF20, CCN5, CD44, TLE1, GDF5, MYC, SMO, EGFR, EGR1, PLAUR, PLPP3, CEBPD, TCF7, RUNX2, ETS2, ABCB1, MET, WNT3A, CUBN, MMP2, TCF4, TCF7L1, POU5F1, ID2, GJA1, FN1, NRP1, WNT5A, GDNF, NANOG, JAG1, SOX9, CCN4, CDKN2A, NRCAM, BMP4, SOX2, ANGPTL4, FZD7, DLK1, LEF1, MMP9, DAB2, CCN2, ANTXR1, CDON, PDGFRA, VEGFA, KLF5, TWIST1, FGF9, EFNB1, WNT9A, IRS1, PTCH1, CACNA2D3, FST, IL6, DKK1, SIX1
